Paper: PMC13660220
Gene lists read by software from the paper's tables and supplementary files (Rummagene). Names were converted to human gene symbols, whatever the organism studied; row order is not kept.

Column: 12964_2026_3070_MOESM2_ESM.docx-2-Gene
Genes (5): CCL2, CXCL1, CXCL2, ICAM1, IL6
